Paper: PMC7347881
Gene lists read by software from the paper's tables and supplementary files (Rummagene). Names were converted to human gene symbols, whatever the organism studied; row order is not kept.

Column: 42003_2020_1076_MOESM4_ESM.xlsx-XIII_down_genes-Line_XIII_SE_Line_XIII_K27me3_WT_only_peaks_downregulated_genes
Caption: Since super-enhancers have been identified in various histone H3K**2**  Supplementary Data 2
Genes (139): ACAN ACSS1 ADCY1 ADCYAP1R1 ADGRB1 AJAP1 AP5Z1 APBA2 ARHGAP23 ARRB1 ASCL1 ATOH8 B3GAT1 BCL11B BLACAT1 BRSK2 C1QTNF5 CACNA1H CD40 CDK5R1 CELF2 CERS1 CNTN1 COBL COL20A1 CRMP1 CTDP1 CTXND1 CYRIA DAD1 DIPK1C DLL3 DPF1 DPYSL4 DSCAM EFNA1 EFNA2 EPB41L1 EYA2 FAM222A FBXL16 FLRT1 FXYD6-FXYD2 GAS7 GPC1 GRID1 GRIK3 GRIK4 HES5 IGDCC3 IGFBPL1 INSM1 INSYN1 IRX2 KANK1 KCNJ10 KCNJ12 KCNJ4 KCNQ2 KIF1A KIF21B KIZ KLF2 LARGE1 LGR5 LINGO1 LRRN2 MAN1C1 MAPK4 MAPKAPK2 MATN4 MDFI MEGF11 MGAT3 MGLL MN1 MTSS1 MYT1 NFASC NKAIN1 NKX2-2 NOL4 NOTCH1 NOTUM NOVA1 NPTX1 NR4A1 NRXN2 NSG2 NTN1 NTRK2 OAF OLIG2 PADI2 PCDH1 PDE4A PDE9A PIK3C2B PLCH2 PLEKHA6 PTP4A3 PTPRE QSOX2 RAP1GAP RHBDL3 RIMS3 RTN4R RTN4RL1 RUNX3 RXRA SALL3 SCNN1D SEMA4D SEMA5B SEMA7A SHISA4 SHISAL1 SIRPA SMAD2 SNRPB2 SORCS2 SOX8 SPNS2 STK32B STMN3 TIAM1 TMEM132E TNFRSF1B TRIM67 TSPAN3 TTYH1 USP3 VSTM4 WSCD1 XYLT1 ZBTB7C ZFPM1 ZNF521 ZNF692

Column: 42003_2020_1076_MOESM4_ESM.xlsx-XVII_down_genes-Line_XIII_SE_Line_17_K27me3_WT_only_peaks_down_genes
Caption: Since super-enhancers have been identified in various histone H3K**2**  Supplementary Data 2
Genes (94): ACSS1 ADGRB1 AGAP1 AIF1L ANGPTL2 ARC ASCL1 ASS1 BMP8B BRSK2 C10orf90 CD9 CDK5R1 CELF2 CNTN1 COBL COL20A1 CTXND1 CYRIA DIPK1C DLL3 DPF1 DRAXIN DSCAM EEF1A2 EFNA1 EFNA2 EYA2 FAM222A FGFR3 FXYD6-FXYD2 GAS7 GRID1 GRIK3 GRIK4 HES5 IGDCC3 IGFBPL1 INSM1 IRX2 IRX5 KANK1 KCNH2 KCNJ10 KCNJ4 KCNQ2 KIZ LAPTM5 LGR5 LINGO1 LMTK3 MAN1C1 MAPK4 MEGF11 MTSS1 MYT1 NFIB NKAIN1 NKX2-2 NOL4 NRARP NRXN2 NTN1 NTRK2 OLIG2 PCDH1 PCSK6 PDE9A PIK3C2B PIM3 PLCH2 PLEKHA6 PRMT2IP PROX1 PTP4A3 RAB11FIP4 RAP1GAP RIMS3 SALL1 SALL3 SCNN1D SEMA4C SEMA4D SEMA5B SOX1 SOX8 SSBP3 STK32B TEDC1 TIAM1 TMEM132E TRIM67 TTYH1 WSCD1

Column: 42003_2020_1076_MOESM3_ESM.xlsx-WT_only_H3_3-Matched_motifs
Caption: WT or H3.3 mutant status (Fig. 2b). Motif analysis using MEME on the top **1**  Supplementary Data 1
Genes (18): CPEB1 CREB3L1 E2F6 KLF4 MYC NFIA NFIX NRF1 PITX1 PPARG RBPJ RFX1 SP1 SP2 TEAD2 ZEB1 ZNF263 ZNF384

Column: 42003_2020_1076_MOESM3_ESM.xlsx-Mut_only_H3_3-Matched_motifs
Caption: WT or H3.3 mutant status (Fig. 2b). Motif analysis using MEME on the top **1**  Supplementary Data 1
Genes (26): CREB3L1 CRX E2F6 ESR2 GLI2 KLF4 MITF MXI1 MYC NFIX NR2C2 NR4A2 PITX1 POU2F2 PPARG RARA RARG RBPJ RXRG SOX10 SP1 STAT3 THAP1 VDR ZEB1 ZNF263

Column: 42003_2020_1076_MOESM3_ESM.xlsx-XVII_mut_only_H3K27me3-Matched_motifs
Caption: WT or H3.3 mutant status (Fig. 2b). Motif analysis using MEME on the top **1**  Supplementary Data 1
Genes (20): ASCL1 ESR1 FOSL1 KLF4 MYC NFAT5 NFIA NFIX NRF1 PITX1 PPARG RARA RARG RBPJ RORA RXRA SP2 TFAP2A ZEB1 ZNF263

Column: 42003_2020_1076_MOESM3_ESM.xlsx-XVII_WT_only_H3K27me3-Matched_motifs
Caption: WT or H3.3 mutant status (Fig. 2b). Motif analysis using MEME on the top **1**  Supplementary Data 1
Genes (10): CPEB1 E2F6 GATA6 HOXC11 KLF4 PITX1 SP1 SPIC TFDP1 ZNF384
